Source: Rummagene, which extracts columns of genes from supplementary tables. Genes are given as human symbols even where the study used another organism, and not in the table's order.

Genes (238): PIR, DOK2, ADA2, ENSA, DNAAF5, NPLOC4, ADISSP, PSAP, G6PD, SQOR, SNF8, ST20-MTHFS, PLCG2, SART1, ITPA, BTF3, UBE2S, ANXA1, RENBP, ADA, COA7, CHCHD2, NDUFAF7, BAZ1B, RTCA, BAG2, STAT3, SRP9, PTPRE, TJP2, CTSB, SCCPDH, MPHOSPH10, KGD4, CERT1, SPART, RBMS1, PCNA, SHCBP1, HSPB1, FMNL1, PDLIM7, CHD3, ANKMY2, GCLM, PGD, ERCC2, KYNU, TACC3, SCPEP1, HMGCS1, RCN2, PHGDH, NAT1, CCNB1, SMAP2, SPC25, DOHH, POLR1F, GEMIN7, ACSS1, PALM2AKAP2, GNB1, CCDC7, PLAUR, HLA-A, PDCL3, AGFG1, MIDEAS, PRKAA1, GTF3C4, GTF2E2, NFKB2, AKR7A2, NDUFB9, LSM14B, ATP1A1, DBR1, SEPTIN10, MYO1F, CDC20, TRAP1, ALDH4A1, FDFT1, H2AC1, NAA10, CETN2, RRP12, CKAP2, ASS1, DHFR, EIF4A1, NEU1, GLA, ELAC2, ARFIP1, ELANE, ATAD2, IGF2R, NDRG1, POLD3, PLBD2, H3C1, MIA3, MAP7D1, CPD, SLTM, LYZ, IRF2BP2, STX10, KIF15, UFD1, FXR1, CISD2, SQLE, MARCKS, RPF1, RHEB, CTSG, F11R, NCF2, UBE2O, SMARCB1, NCF4, HSPH1, CES1, ANKRD44, DNAJB1, PDK1, CMAS, DCTD, HDDC2, SERPINB8, DIS3, HSPA1B, NCF1, EPDR1, ACADM, PRTN3, DUS3L, MOB3A, NAA25, DHPS, PIGU, QTRT1, ABCB7, FERMT3, NACC1, SACM1L, ZNF326, TXNDC9, NAGK, TGFBR1, APOA1, ASPH, PTPN7, ACIN1, ASF1B, ATP13A1, EXOC4, HPCAL1, IFI16, CD68, UTP6, NOB1, PNO1, DAP3, SON, ARFGAP2, SLC2A1, SRGAP2, TPX2, ERP44, UBA5, GSN, ZC3HAV1, CPVL, H1-10, RRM2, STIM2, MIX23, UAP1, PUS7, ADGRE5, MFN2, PRRC1, BMS1, TBXAS1, KIF23, SIRT2, NDUFA10, LEMD3, GLS, ADSL, H3C13, GTF2H2, LACTB2, KPNA2, GSR, EPHX1, FADD, ASAH1, DENND3, GBE1, SUN2, SULT1A3, IRF2BP1, TBCD, HEBP1, GPD2, DUSP3, POLR1E, TREX1, CDC123, TRIP13, ANKRD27, DDX6, LEMD2, TMEM87A, NDC80, SPAG7, SERPINB1, PPIF, COX7A2L, TMPO, CHP1, RBM12, KIF11, MEPCE, VPS4B, SP1, ACSF2, RAB8B, NQO1, ARMC6, PPIL4, EIF1, IREB2
Column: ao4c03450_si_001.xlsx-Sheet1-Unnamed_3

Paper: PMC11191565
